Source: Rummagene, which extracts columns of genes from supplementary tables. Genes are given as human symbols even where the study used another organism, and not in the table's order.

Genes (226): NXPH1, ISM1, SORCS1, SPP1, AQP7, SLC22A2, NAPSA, SLC6A15, MMP16, GZMA, ALAS2, CR2, ANK2, UGT1A1, XRCC3, CRHR1, HSD3B2, SLC5A10, NQO1, CELA2A, IL9, PDYN, ADGRF1, MUC13, FCRL5, FGG, CD22, GNA14, TMEM119, CTRB1, SCD, SYT15, CSDC2, MS4A1, BLK, FBLN5, CHRDL1, THRSP, CSN3, CXCL13, SLIT1, UNC5CL, ACP3, TMEM74, ANKS4B, TRPA1, CRISPLD2, STEAP4, IL5, CELA3B, CD79A, GATA5, TNFRSF13B, TMEM182, PTPRD, CEL, TRPC5, IL6, CRHBP, CTRC, PTPN20, FPR1, KLK1, NTS, MORC1, CCL24, DPPA3, SIGLEC1, HSPA1B, CWC22, CDHR2, CLPS, RELN, TFF3, CLDN11, CXCL2, CPT1B, SLPI, KIRREL3, WDFY4, MKX, SERPINB2, PNMA5, GPR179, CPA1, SLC6A14, FCRLA, PTX3, IL31RA, PNLIP, MOAP1, GHRL, IL36A, FAM81A, AMBP, FGA, F2, MKRN3, IDI2, CLEC4D, FKBP6, CD163, CD79B, BPIFC, LRG1, KRTAP13-1, EVX1, IL19, LRRC38, LRFN5, STAC2, NPTX2, CIITA, SYCN, PNOC, IL21, CCNB1IP1, SH3RF2, TPH1, FGB, FGF1, NR1I2, BANK1, AOAH, ALDOB, B4GALNT3, IL13, CPB2, ADCYAP1, SAA1, DCST1, CXCL1, JCHAIN, PAX5, AKR1D1, OTOA, CHL1, KCNK10, NRCAM, IL12B, CHIA, TH, CLRN3, POU2AF1, NPY, CLEC12A, VPREB3, CHI3L1, MADCAM1, LDAF1, IGFBPL1, RIMKLB, FCMR, FGF23, FCRL1, OLFM3, CD19, IL5RA, CXCL3, PAK5, COL22A1, TRNP1, FCGR1A, HTR2A, RGS9BP, MCUB, PLCD4, CTHRC1, HAMP, PRKG2, APOBEC2, ENPEP, SPRR1A, ANGPTL7, SLC9B2, FGFR3, KLHL1, ITGAM, PRIMA1, GJC2, SSTR5, DRP2, RYR1, S100Z, S100A9, AARD, CPB1, NMNAT2, EDARADD, NKPD1, DPYSL4, GAST, GSTM3, DOK7, ITIH1, EDIL3, ACTN2, RASGRP4, KCNJ5, TC2N, DHRS9, TAC1, FNDC5, SGCD, NRG4, HSPA1A, FPR2, NCAM2, H1-3, S100A8, APOC3, PNCK, FUT7, CDH17, PIPOX, CLDN8, SYT17, CNTNAP3, LDHAL6B, FIGN, PRSS2, VWDE, HS3ST5, IL18, CBLN2, CTRL
Column: Table_11.xlsx-Sheet1-Table_S11_The_genes_regulated_by_SIRT6_fold-change_2
Caption: H3K27cr were enriched in three gene sets regulated by SIRT6 ( Figure 5A and **Supplementary Table S11**)  Click here for additional data file

Genes (2283): VOPP1, FHAD1, ABCC3, PHYHIPL, DNAH1, RGL1, TBC1D9, DUSP9, LHX2, HS3ST5, TM6SF2, GSTA3, NMNAT3, AMER2, USH2A, USP43, GLT1D1, SNCA, NLRP10, SNAP91, SYT8, DPYSL5, TM4SF4, DRD4, UPK3B, SPARCL1, CAPN11, CCDC149, AMHR2, TNFRSF11A, PDE3A, GJC2, DISP2, SNCAIP, FMN2, RAC3, LHX9, PCSK4, MEF2C, ARSJ, HDX, CCDC170, TMEM121B, ITGA2B, TMEM59L, PCDHGB7, CDS1, AHRR, PPEF2, CSRP2, CGREF1, MPPE1, IL2RG, TBC1D16, HES1, FYB1, NKX6-1, B4GALNT3, PRPH, IQGAP2, MYO1H, GCNT2, ISYNA1, CCL7, VTCN1, RERG, ASPN, ANO5, ACKR3, PTGS1, PF4, GPR153, NPAS3, MARK1, RANBP3L, CACNA1H, ACSL6, P2RX6, CLEC7A, DLX6, GLIS3, TLCD5, KCNN3, KCTD4, SLCO2A1, GRIN2D, MEOX1, SOX11, POMC, CCDC30, SH3BP5, HHATL, ASGR2, RAMP1, SERPINA9, GPR149, IRAG1, AGO4, IL22RA1, EFNA5, PSD3, RNF128, LBH, ICAM1, GDNF, IL34, SCN3B, TLL1, PCDHB12, EPPK1, PRKG1, PAMR1, INHBB, TMIGD3, CHRNB1, PSMB9, PACRG, TRDN, SCML2, RRAD, RYR3, CCL5, RIPK3, SLC9A4, PRELID2, DCDC2, SYT17, KCNN1, ST8SIA2, TAC4, RPH3AL, SGK1, PYROXD2, CCL2, DES, CREG1, LYNX1, TNNC2, PHF21B, COX6A2, TENT5C, DLK1, HCN1, SESN1, SLC12A1, SLURP1, TMEM200A, PSD4, FOXG1, EBF4, CRACR2A, CD7, IRX3, GPR17, TMEM154, GPR18, GBX1, PRRG3, CPN2, LY6S, PEX5L, NOVA1, ACKR2, ACTRT3, RBP1, SPA17, LIMS2, PRSS12, AKAP6, NECAB2, LYG2, IL5, PRG2, TLE2, NECAB1, SFRP1, SYCP1, CDH18, MYO15A, CACNA2D3, EPHA1, HS3ST3A1, IL20RA, TNNI2, SH3GL3, KLF12, P4HTM, HCAR1, RBPMS, GMFG, PLCB1, AUTS2, LRTM2, SELENBP1, GDF6, VIT, TNR, DZANK1, SIGLEC1, KLHL14, CCDC166, SHROOM1, NFATC4, RALGDS, NPC1L1, BGLAP, CAVIN4, UNC45B, ADGRV1, MCTP1, SH3TC2, CELF5, GNAZ, CATSPERZ, RNF122, CLDN2, MAGEL2, CYBA, HOXD3, CFAP100, SVIP, RAPGEF3, ETV4, EMILIN2, SP8, USP2, IFI30, RGS16, PAQR5, CAMP, SYT5, EFHD1, TGIF2, GPRC5C, NTRK3, TSPAN1, GPR85, SPRY4, TSPOAP1, RIMS2, MYO7A, SLC52A3, MYO3B, PDE7B, OPLAH, PRSS22, TRPV4, PNPLA3, CREB3L4, PPP1R14A, PIEZO2, SPTB, ST6GALNAC2, USP44, DLGAP3, EGFLAM, ITIH2, CORIN, KLHL30, HIPK4, GBX2, SMTNL2, MTURN, ROPN1L, PLPP7, TRPC6, FMO2, VWF, H1-10, NRG2, HTR1B, ASAP3, DDIT4, PRRG1, ST3GAL6, GATA4, TLR3, NPPB, COBLL1, CPEB2, JPH4, KCNAB1, CLDN22, CDC42BPG, KDM4D, SUSD2, TAGLN, RBM47, LGI3, NOD2, IRAK3, CYP26B1, TBKBP1, TUBG2, WIPF1, SYT1, SCIN, SNX29, TRNP1, GPC2, MID1, PPM1N, ESM1, ARMCX4, EFHC1, EPHA7, SAA4, TTLL11, ARHGAP8, TDRP, CDH16, RASSF3, CLN3, ERBB3, ASB12, C1QTNF7, PFN2, PTPRE, SORT1, SMC1B, SNAI3, MGST2, CASZ1, ANGPTL4, OTOGL, FAM81A, INKA2, TRIM6, KLF8, MAMSTR, ARG2, MASP1, IL1RN, ANKRD29, IL6ST, PPARG, MAP3K8, TNS4, PPP1R3E, DNM3, G6PC3, ADAMTS4, DNM1, ITGA4, GFRA1, XKR4, STK17B, CYP2U1, LMTK3, MYOM2, GPR39, DDX4, CRELD1, FAM50B, SLC8A1, GSTM2, PKP1, HTR2B, DKK3, GJA4, NIPAL1, UBD, GDPD1, WNT3, MCHR1, COL7A1, CCDC177, SYT7, KIF1A, CCR3, IFITM1, ADCY5, QRICH2, GRHL1, PKNOX2, SYTL2, RGMA, CACNA1G, WT1, FAM13A, RNF207, ADORA2A, VGLL2, PPP4R4, TMEM223, TUBB3, NAP1L5, CMPK2, GATA6, NRTN, FGD4, CELF4, GJB4, MTMR11, FMNL2, GLRA1, HLF, SEMA4D, MGAT4A, ATF7IP2, COMTD1, ADRB1, RFTN2, SAYSD1, CNTN2, SLC17A7, BEND5, ANKRD35, KCNQ5, CELSR2, PI16, PLEKHG1, KCNJ2, CXADR, CYBRD1, NT5E, FGF18, HCRTR1, ENPP3, PYGL, SLC22A17, FAM78A, KCNK10, RTN4RL2, SNPH, CCNO, MOGAT2, MAP9, PXYLP1, GP1BB, ITGB2, PID1, SNED1, TM4SF1, CCDC89, GUCA1A, PCOLCE2, SPATA13, MSI1, DYNC2LI1, RENBP, MPZL2, SNRPN, MAF, STON2, PCDHB4, SOX8, FIGNL2, RTN4R, NLRC5, KANK3, IL36A, PEAR1, DNAI3, SEC14L5, IFIH1, BEND7, CSGALNACT1, IL31RA, HEG1, NPR2, TRPM6, RNF182, COCH, EGLN3, RNF39, EML2, TTBK1, HYKK, MAP3K19, WWC1, TMEM151A, ABI3BP, ANGEL1, STC1, ELMO1, DLL1, VAT1L, SGCD, IDI2, FSIP1, RS1, SCARB2, DMKN, GFRA4, COL4A6, ADAM8, FUOM, RNF112, TMEM8B, FAS, NHSL1, EZH1, ARSI, CRYL1, SV2A, ADRB3, UCP2, PRXL2A, DDC, PDE6A, FOXRED2, DUSP2, EPHA5, B3GNT7, EZR, EBF1, CHADL, LMTK1, OTUD1, CD33, NKAPL, CRPPA, KCNB1, KRT15, PTCH2, CHST4, WDR17, ELOVL4, PDLIM4, PPL, SPSB4, BMP6, GBP2, SYT4, USHBP1, SLC2A6, BEGAIN, SCRG1, FBXW10, TMEM202, CCDC110, MGLL, PKIA, THSD7A, CAMK2N1, ARHGAP44, AOC1, LANCL3, HCAR2, AFF2, FLRT3, AIF1L, CHIC1, CGN, CFB, SDR42E1, MAP6D1, FRZB, SLC10A6, BMPER, EPM2A, ZIC4, CTXN3, FZD9, ERICH2, KCNJ15, MMP10, RHOBTB1, PPM1E, PADI3, SOWAHB, ANKS1B, IGSF10, PHACTR2, STAG3, CYP7B1, NGEF, MB, HSPA1B, VIP, SFT2D2, ARL4D, GPRIN2, PRR36, ELN, GPR162, BEX2, SPRR2B, CDH17, H2AC20, PLAC8, PCSK9, CPED1, PAG1, APOL6, FMO4, FGF11, MAMLD1, GYPC, MAB21L1, CDK20, WNT16, CLEC11A, FAM228A, KLK8, CLEC2D, GNAL, DCLK3, NNMT, HGF, PGBD1, FAM161A, HEPH, ADAMTS12, NTF3, RIPOR2, CSRP3, SEMA4F, CP, PLPP3, TOGARAM2, RAB15, CHRDL1, IFNE, SPI1, WNK4, ARL5C, KCNH6, ADAM23, DNAAF19, FABP3, PI15, ABCG1, ENPP2, ARMC2, PRR15L, LCN2, SYT9, CACNA1C, PDLIM1, HAS2, GFI1, MYCN, IL1R2, SLC16A7, SLC12A8, CEACAM19, SEMA4G, IGFBP4, NRN1, WNK3, HEPHL1, GRAMD1C, DYNLT4, MADCAM1, TSPAN17, MBOAT2, LEKR1, GABRB1, IGSF9, MORN2, PDE8B, NECTIN3, FOXC2, ZNF296, DMP1, SHANK3, TSSK6, TMEM52B, DNASE1L3, NFE2L3, NANOS3, CNR2, PCDHGB6, TNF, TGFA, CCL17, LRRK2, VEGFD, AMPD3, LRCH2, PACSIN3, LIPM, EPHB6, VSIG8, UNC5C, SLC14A1, ZNF423, RHPN2, BCAS1, PTPRQ, CHST10, ESRP2, RARRES1, NIPAL4, BMP15, RICTOR, RASGRF2, HOPX, PPM1J, EFR3B, NDN, SSH3, SYT11, TMCC3, LIPH, AMER1, KCNH2, HPGD, PCDHA10, SYK, TNN, IRF5, GNAO1, PDCD4, ALS2CL, MYLK4, IGDCC4, TSPAN32, TCF24, HOXB5, FDXR, LRGUK, NRGN, TNFRSF11B, TWIST2, CCDC178, CYP1A1, SHANK2, CH25H, OASL, KLHL1, LGALS7, SYTL4, SLC18B1, THBD, ANK3, SPRR1A, RBP4, SMYD1, MYO1G, CHST15, SUSD4, SEZ6L, PKHD1L1, FEZ1, KCNAB2, PTGER2, PITPNC1, CACNB2, CXCL1, SERPINB2, CBS, AVPR1A, BANK1, INSYN2A, MMP16, TCN2, LRRTM3, FAM20A, MEST, CORO2B, GALM, RSPO2, DCBLD1, TNNI1, SLC2A10, PDE1A, ACHE, SMPD3, CCNA1, ALPK1, GLUL, TMEM151B, RTBDN, PPARGC1B, ENOX1, TRABD2B, TENT5A, SRSF12, SLC1A3, ERICH5, ROBO1, RNF144B, TLR2, NAP1L3, KCNU1, CRLF2, CCDC3, PRDM1, PERM1, HID1, IRS2, CAPSL, RAB38, MLPH, AHCY, HAL, EXOC6, GRIA1, SPATS1, BMPR1B, ARHGAP30, PRG4, TEC, SPRY1, CTTNBP2, PARVB, SOD3, APBB1IP, ADGRG5, GNG11, PENK, RIDA, IL17RE, BHLHE22, NHERF1, TM7SF2, IL2RB, SLA, GPC4, HSD11B1, STXBP2, TBXA2R, USH1G, ADCY1, CRB2, PREX2, B4GALNT1, INSC, TBX1, SLC43A2, RTP4, SCG2, UGT1A10, PRRX2, IL33R, CACNG8, OLFM1, ATP8B4, FAM89A, SELE, DGKI, HERC3, BCO2, LHPP, MAPK4, EIF4E3, XKR5, EIF4G3, P3H3, IGFBP6, PRR33, B3GALT1, RND1, GLRX, EDN1, ADAM21, POSTN, WNT10B, COL23A1, ALDH1A1, ANK1, OAF, P2RY12, IL15, SPAG8, PERP, NPPC, DCST1, SH2D4B, ARL4C, CAP2, MSLN, ARHGEF33, PDE4D, ADTRP, TRIM72, GALNT17, NOTCH4, HPSE, FZD3, RRAGB, ARHGAP22, PRR9, CXCL16, USP11, ANKRD1, SP6, CTNND2, SEMA6D, RIPK2, FAM151B, HUNK, ZNF483, PRKAG2, PELI2, CCL3, CXXC4, GSTT1, ROBO3, ETV1, KBTBD11, NALCN, AVPR2, RBP2, GPR176, AIG1, PPP1R9A, MYRF, ANGPT1, TICAM2, PLEKHH1, GJB2, SLC40A1, LYPD2, VWDE, CHST2, MMP28, FAM43B, SAA1, ANKRD13D, OGFRL1, TCP11L2, DGAT2, ILDR2, LRRC32, PLEKHD1, DYRK1B, CYP2S1, NPTX1, FAM107A, EMC9, MBOAT4, ZFHX4, WNT5B, ISM1, MYL9, HPDL, TENM4, RORA, ANPEP, FAM124A, RAB39B, SBK3, FAM131C, TAFA2, CAMK2A, ICAM4, CACNA1B, CHN1, CSPG4, ADGRL3, RGS11, CD55, CSMD1, ADORA2B, ARHGAP9, PCDHB10, WNT6, TUBB4A, GET1, RNLS, H1-1, COL2A1, RFTN1, CGAS, HS3ST3B1, TMEM240, PVALB, BSPRY, LY9, ITIH5, SLCO5A1, YPEL3, DLX4, HMGN5, GPR68, TBXT, GNG2, KRT7, ESR1, TMEM171, XYLT1, INA, CHST7, CD34, NKX6-3, PRELID3A, GRIN1, CALCRL, FGF10, TMEM102, RNF157, MAP2K6, SFTPB, RGS4, HSF4, F2RL2, COL11A1, DPP4, MST1, TSPAN15, LDHB, CTSH, ADGRD1, LECT2, RAP1GAP, PSPN, BAMBI, SRPX2, WDR31, ADAM33, CHN2, CX3CL1, DYRK4, RORC, KCNAB3, NPHP4, MAPK10, CRMP1, TSPAN12, CSF2, CFI, IFIT3, EXO5, CCDC169, PDE10A, ECM2, KLHDC8B, MPP4, TMEM62, AIPL1, SGIP1, ADAMTS20, PRRT3, RINL, ALDH1B1, PCDH18, MORN4, ODAD4, MATN3, L1CAM, B3GNT5, FGF2, SHROOM2, MCF2L, GDAP1, MYLK3, PRRX1, NTF4, YPEL1, MYO7B, NPR3, DIPK1C, FRAS1, H4C16, SLC39A14, ABTB3, CYS1, ANTXRL, PPEF1, SPHK1, CCK, GPHN, ELAVL2, GSTT2, THRB, MST1R, RAB20, PCSK2, FIBIN, GEM, CARMIL3, LRRC10B, HSPA1A, ENTREP1, LRFN3, UBXN11, KATNAL2, AMDHD1, DIO2, PSD2, MMP27, PCSK6, SNX10, SLC27A6, B3GNT4, HDAC9, GSTM4, PTGDS, REPIN1, NOG, ZDHHC15, SLC26A4, MIGA1, YPEL4, LAMC3, CYFIP2, LTBP2, TNFRSF19, RGS17, CD53, NETO2, HOXB9, PRXL2B, RPP25, WNT7A, SYBU, F11R, CHD7, UROC1, VAV3, MGST3, TGFBI, CNNM2, NR1H4, DISP3, WNT11, PLAGL1, FAIM2, SYNGR1, VILL, ESRRG, SCEL, SFTPC, ABCB9, ERN1, EBF3, MYBPC3, DCHS1, HTR2A, INCA1, SLC22A2, SLC2A4, CEBPD, SOX2, VCAM1, KIF26B, TXK, NTN1, COL6A3, CCR7, LINGO4, CALHM5, PALM3, ADAMTS3, MPP7, CDC50B, ZFPM1, KHK, CPXM1, BATF3, TMPRSS6, SPINK5, GAB2, RBMY1A1, PGM5, EMID1, LYSMD2, TET1, PLAAT3, REXO2, SOX9, LHX1, PPP1R3C, BICDL2, PSRC1, CD24, ADAMTS9, XK, CRIP2, ABHD1, PTPRB, CCL28, SCARA5, FAM131A, NOS1AP, CBX7, GALNT18, PPP1R26, GPR151, CD96, LGALS2, TTYH3, CCDC148, FGF5, MEDAG, GGT5, LPIN1, VSNL1, GPR137C, CRABP1, WNT10A, PTHLH, CSRNP1, F5, DPY19L1, CDA, ALDH5A1, SH2D7, PNRC1, TES, PANX3, ATP6V1C2, MAGIX, SSPN, JAKMIP2, TMEM169, PLPPR4, COL4A2, IL7R, NACAD, RIN3, TSPAN18, KCNK6, CTSW, LAMA2, TSC22D3, SLC16A8, MCOLN3, CALCB, NOL4L, CIB2, ADAMTSL2, SYNGR3, BDKRB1, PRR5L, AMMECR1, PSCA, TMEM71, TRIM40, RHOF, MMP2, P2RY14, PPP1R13B, SNX24, ZCCHC18, KLHL29, RNF130, NR5A2, BACE2, TBX3, TGFBR3L, ZBTB8B, IL36G, PLEKHG4, FSCN3, BTG1, ICA1, LINGO3, ABCA13, XPNPEP2, PODN, PLEK2, VWA5B2, ALB, CFAP91, PEG3, MLF1, SLC26A9, SOCS1, RNF144A, FSD1, PCDHGA8, TMEM37, ARHGAP20, MLH3, TMEM117, ARL4A, SLCO4A1, P2RY10, FAT4, PARP16, OSBP2, MMP17, CRYGS, MX1, PCDHGB5, S1PR1, LIN28A, RAMP2, GRAP, PSTPIP1, GAL3ST2, KCTD15, IFI44, RAB3IL1, PTPN7, CCDC39, TTC36, RHBDL3, HECTD2, ENHO, ANKRD66, ABCG2, CHST3, FBLN7, TRIM71, SLC16A12, TRIM36, SRGAP1, CYGB, PHACTR1, CAPS2, CCDC125, CLDN15, IFI44L, OSR2, GBP3, PLEKHA7, DNAJA4, EREG, OCLN, SNTB1, EID2, SLC16A14, INPP5J, ADH1A, PARD3B, SLC16A11, SIX1, MET, GABRA4, DIO3, PTPN22, IL17D, FAM180A, PPP2R2B, CALHM4, DNAJC12, TMEM53, ADM, TRIM63, IGFBP2, SP100, RTN2, LGALS9, GDF1, PAX9, CORO1A, EVA1A, GRK5, ZDHHC2, NDST3, SLC17A9, CXCL2, SLC16A13, C1QL1, ZBTB7C, TMEM51, IFIT1, IRX2, COL18A1, FAM151A, LIPG, TNMD, MS4A2, CFTR, TREML1, H2AC6, TNNI3, RYR2, TBX15, GBP6, TIMP3, TMEM235, SLC4A4, STC2, PCDH20, PDE3B, ARHGAP36, GPR174, TTC12, TNNT2, NQO1, CXCL5, MFAP3L, ADAM19, LRRC75A, PLCL1, ARSG, PCDHB11, QPCT, CD109, ASB15, FOXA1, SCARA3, LEF1, FILIP1, PDPN, COL4A4, BICD1, MAGEH1, RAB33A, BNC1, DYNAP, BSCL2, AQP3, HMCN1, SASH1, ARHGAP45, METTL27, GJB3, SLC2A13, BTBD2, SDK1, GRB14, WDR93, ERG, POU2AF1, LRRC3, PARD6G, TMPRSS7, HOXA4, FHOD3, SLC44A5, PTCHD1, SPNS2, GPRIN1, CFAP52, CDKN1A, S1PR5, MSH5, KIF21B, EDN2, KCNA4, DLG2, PODXL, RIPPLY1, TMEM26, KIRREL3, SLC9A2, PHF19, HOXC13, SLC12A2, DNAI4, LAMA4, SYNPR, SHC2, THY1, PCBP3, HSD17B11, TMEM74, PPP1R36, KCNIP2, MYL7, TCAF2, ALX4, DUSP4, NXNL2, MFSD6, CD200, FGFBP3, CADM2, LMO1, ACOT6, IRX1, MYO1B, TTYH1, ARRDC3, RIPOR3, HOXD10, PON3, ITIH1, BMP8A, KAT2B, CAPN6, LBP, ERV3-1, CDKN1C, STXBP6, CMKLR1, PRKAR1B, PDE1B, CD93, SLC24A1, ATP6V0A4, CHODL, ZFP14, PNPO, PAX3, SEMA6A, ZSCAN2, ADH7, PNMA5, TESMIN, FAM184A, FMO1, NIM1K, ATP1A3, NHLRC1, TGM5, TMEM88, TMIE, PPP1R14C, NFKBID, RFLNB, ACTA1, EFS, GRM1, PKN3, LRATD2, PLXDC1, PCDH9, RAPGEF4, NOX4, PTPDC1, NXF2, ADRB2, PODXL2, CCSER1, MX2, LEMD1, ARRDC2, ANKRD42, NPY4R, ADAM11, MYLIP, ANKRD33B, SHROOM3, GSTM1, CARNS1, APOBEC1, ALCAM, IL27RA, RAET1E, TMEM255A, FGF21, CTSO, DNAJC22, GPSM3, ISM2, CORO6, PCDHB5, UPK1B, BIRC7, MSX1, PCDHGA7, PLAAT1, TNFRSF14, MGMT, CYRIA, SEMA7A, MANBA, PDLIM3, MMP8, ACTL9, PDGFB, ENPEP, GBP5, PLXNA4, PCDHB15, ABCC12, PTPN6, CAPN9, PROCA1, KCNC2, GPC3, FHIT, MYCBPAP, GAS2, CPNE9, GSTA4, GSPT2, ADGRB2, PGC, GRIK5, EBF2, NOL4, PMAIP1, CRLF1, RDH12, PTH1R, RGS9, EPHX2, GABRB2, ARL14EPL, IL17RB, GSTK1, HGD, RALGPS2, NOD1, GNAI1, RIBC2, BST2, AQP6, CPZ, LHFPL1, RPS6KA1, UBASH3B, CYP11B1, DPEP2, P3H2, VWA1, MID1IP1, TMEM144, FNDC7, HOXA10, FBLN1, TLR5, ESX1, PIR, GABRR2, LCP1, SH2D4A, TSHZ2, DPYD, MGST1, KRT16, ALDH3A1, SLC35F2, ALPL, KCNK5, CNKSR1, NEURL3, PCDHB16, TREM2, NDRG2, POGK, TAGLN3, NPAS2, MYO16, SNAI2, SRRM4, OGN, LPAR4, MESP2, PRSS23, UGT1A1, HEY1, CYP27A1, OSBPL6, MAP7, EFEMP1, NR2F6, IFITM5, MC5R, ARHGEF15, SP110, MDFI, DUSP1, IFITM2, CDH22, AGT, PPP1R3F, GAP43, EPHA3, TNFSF4, LIPA, ESPNL, ST3GAL1, SORCS2, C3AR1, CITED1, LRRN4, TMTC2, PCDHB3, RADIL, STEAP4, CHRM1, CLCA1, SAA2, CREB3L3, RTN1, COBL, NEBL, SRPX, NIBAN1, ENTPD1, TUSC1, TRPS1, TMEM231, RCAN1, SLC29A4, CELF3, GALNT12, LRP4, FOXO6, POU3F1, AGRP, GASK1B, MBP, FAM227B, VAX2, PDIA2, SIRT6, SLCO3A1, FRAT1, LHFPL4, JPH2, IGF1, SLAMF9, SPINK2, CDKL4, TUFT1, RNASE10, NRARP, TSPAN11, GPM6A, LRRC71, OMD, KNG1, MYB, PDE5A, GALNT9, HPGDS, FAM3C, PFKFB3, PRND, SLC7A2, TMOD2, WNT4, TRPV6, PAPPA2, MYO5B, CXCL12, AS3MT, NTNG2, LVRN, FOXC1, FRMD7, ISLR, LIN7A, PARD6B, CSDC2, RPRM, OLR1, B4GALT4, PIGZ, LRRC8E, PCDH7, GPC6, TBC1D10A, CERKL, GBP7, NUTM1, SV2B, HSPA12A, PDZK1IP1, CRABP2, SATB1, ASPHD2, HDDC3, FGFR1, SLC9B2, LAMA1, NMU, TNS1, NELL2, CHD5, SLC39A8, EFNA2, MYL6B, PINK1, MPZL3, OAZ3, CLIP4, MRAS, GULP1, YBX2, CSF2RA, COX4I2, CEBPA, INPP4B, TACSTD2, MT3, MMEL1, MRGPRF, CLIC3, APOLD1, TSLP, ALKAL1, MTUS2, AQP1, MICAL2, SLIT3, GAL3ST4, CXCL10, NCKAP5, LRRC63, PTGFR, IL12A, HSF2BP, CMYA5, KRT13, MYCL, SOX21, MAML3, WHRN, PLAC1, NES, PGAP4, ARHGDIB, TRAF3IP3, SYT14, GREM1, NOS2, CRIP1, TBC1D10C, CCR2, RAVER2, PTN, NAAA, RYR1, METTL24, RAD51AP2, NRIP3, GASK1A, SH3RF2, CIAO3, ADRA1D, RILP, PCSK5, NAV3, CSPG5, NR4A2, GLIPR1, FOXP2, NID2, PNMA8B, XDH, SYT13, ACSBG1, HSPB7, CMA1, GAD1, CCNG2, ABLIM3, CPNE5, ADGRF5, TESC, TLR7, P4HA3, SLC45A3, SOX5, IP6K3, KCNJ16, GPR156, RANBP17, MCRIP2, ZIC1, CDK15, SSTR2, ABCD2, PIP4K2A, GNB4, SLC25A35, DNASE1, B4GALNT4, SELENOP, COL4A1, NEIL2, TOX, PLEKHA6, FRMD4B, PLXNB3, HOGA1, DOK5, DIRAS2, PCDHGA12, CAMK2B, ITGBL1, PPP1R3B, GPX7, WASF3, FZD6, GAS6, EDA2R, GPR179, ZC3H12A, DTNA, KCNN4, LYPD6B, WDFY4, SST, LAMA5, SNTG1, SLC35G1, PCDHB14, GREB1L, SOBP, LCK, GFAP, TRIB3, KCTD12, FBXO2, CDHR2, TACR2, PTGIS, CD300LB, LRRC17, SULF2, COL12A1, ARK2C, ADGRG1, HNF1B, STAC2, NOTCH1, ASPNAT, CACNA2D1, NXPH3, TNFRSF9, CAMK1D, ENO4, PWWP2B, FAM221A, AFF3, CHDH, SSC5D, KLHL38, PTAFR, RAD9B, PYGO1, MVD, BTC, CCN5, TNFSF18, APOB, FMOD, AQP5, HOXA3, SH3BGR, HECW2, ME3, JAKMIP3, CAPN5, TEX26, IL3RA, ZSWIM5, ZCCHC3, ADAMTSL3, ENTREP2, EPSTI1, QRFP, ALDH1L1, MFAP2, ADAMTSL1, ABCB4, PCDHB2, ST8SIA1, GPR132, GLIS1, MEFV, SH3BGRL2, PHYH, MAFB, PPBP, DLEC1, PRUNE2, CLDN1, TXLNB, CAMKV, ZPLD1, SPON2, SPEM1, PTK2B, PCDH19, ADGRL4, LRP3, SEMA3E, ADCYAP1R1, PDZRN3, SPON1, PLSCR2, SLC15A1, GRIA3, PDZD2, SLC38A4, NSG1, LRRC15, SYNPO, ACAN, TTC9, HSD17B14, MKX, EFNA1, SGCA, CD80, SDC3, ANKRD55, FAM178B, DDIT4L, PLIN4, BDKRB2, SLC26A7, KERA, SOX6, EDIL3, MYH13, SPATA33, MME, OCIAD2, EFNB2, IL13RA2, PLEKHB2, BRINP1, OIT3, ITM2A, ESR2, GALNT13, STX1B, GCNT4, GREM2, NKAIN3, PCP4L1, PDGFRL, CYP26A1, TRO, B3GALT4, CRHBP, F13A1, KCNK2, COLEC11, PITPNM3, SMIM1, AR, ITPR2, RGS2, PM20D2, RPH3A, FLT4, DUSP28, SLC45A1, DNER, ATP5F1E, MPPED2, ADGRG3, SLC6A17, SEMA3G, STK36, DOCK8, SLC35G2, DUSP5, MACROD1, CASS4, FBXO15, PDP1, HEBP2, HS3ST1, ARHGAP18, CALCOCO1, ACSS3, IAPP, SEMA4A, MED12L, TMEM108, CHST5, TLR1, EYA4, FBXO36, PLEKHN1, ABAT, BCAN, LLGL2, GFPT2, TCF7, SOWAHA, PRELP, WNT9A, TMEM47, PAX8, BNIP3, MLC1, KCNRG, PIK3R5, ENTPD3, MGARP, MMP25, ABCC2, HOXA2, PRDM8, TKTL1, LOXL4, HOXB7, P2RX5, MERTK, RTL9, NOL3, HAND2, MGP, IFITM10, CLGN, CDSN, DPF3, CBLN3, PIGV, SRGN, MFAP4, TLE1, EMB, SLC15A2, DLX5, FAM135B, SLC6A7, PLAG1, DHDH, MYCT1, NKAIN4, SCUBE2, NRAP, ASB5, DNAH2, LRRN3, ABCC6, A4GALT, AP1S2, BAIAP2L2, ADGRF4, WIF1, ARL11, EGFL6, RASA4, TCEAL3, HOXD8, PCNX2, ABCA5, TFCP2L1, TIGIT, FRMPD4, SPOCK2, PLA2G2E, GRAMD2A, TEAD1, RRAS2, TNFRSF21, SAMD11, PTH2R, TSPAN13, SLC25A43, CALHM6, FUZ, IL7, EMX2, AKIP1, SLC16A9, SDSL, TMEM140, TMC8, FOXL1, TMC3, KAZN, NMT2, KRTAP1-5, CDH3, CEND1, RGS8, ARHGAP24, GFRA2, B3GALNT1, SLC2A12, GLRB, PAPOLB, SLC25A23, NXF3, CDO1, HSPB2, DCLK1, RAB11FIP4, CSMD3, ITGA9, FUT9, NKX3-2, SYNDIG1, TG, JPH1, FGF7, KHDRBS3, AGAP2, RASL10B, SLC24A3, ADAMTS16, UPK3BL1, CNFN, BHLHE40, HOOK1, ERFE, RSPO1, RAB37, CPA2, KLHL13, RTL3, MTERF4, USP29, FAM181B, STK26, LIPN, BEAN1, MYOM3, RUNX3, IVL, MPP2, LCTL, SH3TC1, KDR, DNAAF4, KIF19, DAAM2, BEND4, KLHL6, HRH1, TMEM40, DPYSL3, CLDN19, GSTT4, GGCT, LPL, CXCL3, ALPI, NEURL1B, TMEM139, PDK4, KLF1, PRDM16, ACSS1, GJC1, LRRC61, SIK1, RBFOX1, SERPINF2, BLNK, ROR2, FBXL13, CCN4, C1QTNF12, ITGB6, MECOM, ANKRD6, IL15RA, AK7, S1PR3, OTULINL, CACNG7, ENPP1, TRPV2, NUDT7, PCDHGA9, PVR, CNTNAP4, IGSF1, HYAL1, SYTL1, TRAF1, SLC25A21, DHRS9, ANGPTL7, FOLR1, TRAM1L1, PRR15, NDNF, PLEKHS1, NME5, ZFP37, COL10A1, CLEC1A, OPRL1, MITF, PRSS35, CCNG1, EYA1, SLC38A6, TNNT1, F2RL1, DECR1, ASXL3, RGL3, ZDHHC14, GSC, CDH13, WIPF3, GRB10, ARHGAP6, ZIC5, BDH1, TRIB2, GRAMD1B, DYRK3, TTC39A, FLYWCH2, SLC1A6, PIK3C2B, OTOP2, AGMAT, IFNLR1, DUSP29, ABHD3, MUSTN1, CNGB1, SOX12, RRAGD, IGFBP3, CD300LG
Column: Table_11.xlsx-Sheet1-Unnamed_1
Caption: H3K27cr were enriched in three gene sets regulated by SIRT6 ( Figure 5A and **Supplementary Table S11**)  Click here for additional data file

Genes (47): SERTAD4, XIRP1, SLC2A4, APBA2, SYT14, SLC35F2, HTRA4, UNC13B, PTGDS, FBF1, GLDN, ACP3, TTBK1, SERPINA12, CDX4, SLC25A19, COL4A3, ADCY1, TTC39A, ADRA2A, OLFM3, PLPP7, NETO2, TMPRSS4, CAPN3, AK7, CYP2U1, CLDN4, BCL2L14, MYCN, ODAD4, SLC30A3, IGF2, TRPM6, GRID1, TAFA5, NAT8, SRGAP3, IRX1, TEX12, RIC3, SLC34A2, MARVELD3, ABCC12, PRR7, SPINK5, COX6B2
Column: Table_11.xlsx-Sheet1-Unnamed_2
Caption: H3K27cr were enriched in three gene sets regulated by SIRT6 ( Figure 5A and **Supplementary Table S11**)  Click here for additional data file

Genes (1240): MAPT, PLA2G4A, IL4R, TMEM132E, ALDOC, FXYD1, HPCAL4, SNCA, MYO16, FKBP6, OTULINL, PKHD1, CRB1, RAB32, ATOH8, MAGEA10, SBK2, AOC3, SLC25A31, LHX5, ADORA2A, CLVS2, CD40, ANKRD55, BSND, HAS2, ZPBP2, GLDN, FSIP1, PRSS38, EMP1, SLC4A9, EMX2, MYCL, TCEAL3, TCAF2, SYNPR, DNAH5, SIDT1, SH2D7, WFDC1, FA2H, HSPG2, NR1I4, RNF130, VSIG8, GABRR1, CRYAB, UPK3A, KRT12, CTSO, LRTM1, NKX6-3, GPER1, SYT17, ARG2, APOBEC2, RASEF, GRIA4, GBP7, FAM131B, VIPR2, ADRA1A, CDH13, TMCO5A, NIBAN1, NFAM1, BPIFB4, KCNA6, GABRG2, COL12A1, CHSY3, KLF5, BCL11A, SERINC5, CASQ2, GCK, CLYBL, LRP1, TMEM169, PXDC1, LAPTM5, LHX3, ATOH1, GCM2, PYGL, LURAP1L, GUCA1A, TEX26, CXCL10, SDK2, RGS10, VSIG1, GABRA5, SGCD, GJB4, UTS2R, HOXA10, NDST3, PKP1, MET, PDE2A, SMOC2, TOPAZ1, ISL2, OLFML3, CRHR2, ATP12A, SLC27A6, RGS16, HOXD1, SHC3, ZP1, TMEM92, LAMA1, RASGEF1C, RFX6, DLL1, RBP3, ASB2, RUNDC3B, EPHA8, CRYBG3, BMP2, FXYD7, KRT19, FIGLA, TMC3, NOXA1, MAOB, VAV3, VSTM2B, CCNO, NLRC5, LGI1, SDR42E1, PCDHA6, CCBE1, DPYS, CHRDL1, CALHM4, KLHDC7B, COL4A6, EYA2, TBX21, GCGR, CNN1, POU4F2, SSTR1, CD33, REXO2, CCDC152, RPL39L, GOLT1A, LEF1, GPR176, CXCL12, MTUS2, PRSS48, FGF18, FHIP1A, PPARG, CATSPERZ, CDH15, CASP14, TC2N, DAZL, MEGF10, GLP2R, GPC4, COL25A1, MYZAP, HSD3B2, HDGFL1, WIF1, PPEF1, EPAS1, ALOX15, WNT7A, SDC2, GGT5, AHRR, MAGEB16, GALNT14, SEMA3D, ASIC4, ATP6V1C2, DYNC1I1, PRR23A, ASGR1, ADAMTS6, FAT3, ARHGEF38, CAMK1G, RNASE1, HPD, SPACA1, CDH17, MYL7, GABRA4, C1QL4, PDLIM3, ADAP2, SOHLH1, NPR3, UBQLN2, DPY19L2, PDGFC, MRAS, SRRM2, SYTL5, WNT6, DLEU7, SH3TC2, FGF14, ROBO2, OPRK1, VDR, ADGB, RSPO4, CHST13, SLC15A1, GUCY1B1, TMEM176A, CD44, SIX3, COL28A1, C8B, RAB3B, TGFB1, DYSF, STK32B, RREB1, ABCC4, BARX2, CDX4, SLITRK5, SMPDL3A, NRXN3, RET, MYL9, SLC24A2, PCDHB16, SRGN, DISP3, DDX3Y, CACNA1G, NUDT11, PROKR2, CALML4, INSIG1, GARIN5B, PALMD, PDHA2, PGF, HES7, TSPAN11, RASSF4, ZIC2, FBXO40, TFPI2, MAL, SLC9A7, HOXC13, ECT2L, TNNC2, GPM6A, SV2B, S100A3, RSPO1, PRKAR2B, FLRT1, MYOD1, GATA6, PAQR6, EPHA6, KIF1A, MCHR1, COL9A3, SYCP3, TGFBI, PKHD1L1, TMPRSS7, GRM7, CTXN3, PARVB, VSTM2L, PTPRO, ACTA2, PCDHB12, SETD1B, TMC7, GHR, MYRIP, PTGIR, S100G, SLC26A5, GXYLT2, MAPK8IP2, EFCAB3, ZFHX2, PTPN20, GAL3ST2, SOX8, HK3, GLIPR1, PTGDS, ANXA8, SERPINE1, CCKBR, SLC16A2, DRD1, TAS1R2, SLCO2B1, ACOT1, EVI2A, KLHL31, LRFN2, GABRG3, ELOVL3, OSBPL5, FRK, SCN5A, LAMC2, HEYL, CFTR, KCNMB4, PDZRN3, GPC6, CD6, GCNT3, TMEM198, CXCL17, MTNR1A, RGS17, C1QTNF9, GABRR3, BNC1, SLC2A13, LYZL4, BMP4, CYSLTR1, PLA2G4D, OTC, SLC22A16, SPATC1L, ENO2, NPPC, FBXL7, SP100, BATF, SYT1, CARD6, ARHGDIB, CD7, SCML2, TMEM119, GPR83, INHBB, PCDH7, BFSP1, HMCN1, MOGAT1, MAMDC2, ARMC12, FRMD7, WDFY4, NSG2, TMEM132C, SORCS1, TMEM200A, CDH10, TRPC3, SYT6, GPRIN3, LAMP5, TMEFF2, OTOL1, ADGRF5, TRPC1, SEMA5B, TAL1, SPAG16, SERINC2, UCN2, CFAP53, PRIMA1, GABRA3, GIPC3, SLC25A24, TMEM100, TMPRSS5, DUSP26, PROKR1, IL23R, CDS1, IL9R, WNT9B, KCNT1, LDOC1, PLA2G7, EEIG2, RAD21L1, RXFP2, STC1, MYB, GJB3, FBXO39, IRF8, HERC6, KRT78, BHLHE41, ENPP2, RIN3, TAFA1, TRNP1, SLC26A7, C3, NKD2, THBS1, MFAP2, GABRG1, AQP8, MARVELD3, PCDHA7, CLDN22, RGS9, VSTM4, KCNK4, FAM149A, MB21D2, ARHGAP20, SPTA1, CRYBB3, VAX2, NYNRIN, ANK1, MYLK, CCDC172, GALNT3, LRRC55, KCNB2, PRAMEF8, SELENBP1, KCNK18, IFI27L1, CEND1, MYL4, MYO7B, CALB2, TRIL, INSYN2A, SOX7, OLFM1, EPPK1, SOX21, PRSS16, GJB5, AUH, CNRIP1, ATG10, GUCA1B, SPHKAP, H1-6, TFR2, AREG, FMR1NB, LRRN1, EDN3, KRT13, EVX1, STEAP2, EVI2B, PLB1, GJA3, STBD1, CRYM, SLC9A2, GRIK2, NKD1, ABCB5, EYA1, ATP8B3, ANO2, TRIM14, ARHGEF28, SERTM1, TRPM8, SLC38A11, LRRC66, NLRC3, KCNH8, H2BC1, GJB2, SFTPD, HEBP2, GBP2, ATP8A2, AGXT, KCNV2, TSPAN7, ITGA2B, ISLR2, FLT3, NSMF, PLA1A, PRKG1, MYH4, CFAP57, MAMLD1, HEY1, SEZ6L, SDC3, SFRP1, LPAR3, DNAH11, GATM, MID1, CD200, XKR4, SAMD5, MYLK2, SKAP1, AQP9, AVPR1A, ITGA7, SERPINB5, IL1RAPL1, SGIP1, MOGAT2, PLAAT1, FFAR4, SLC6A11, SLCO1C1, CLDN18, CARD11, SNRPN, TEC, KLHL13, MROH7, THBS4, SH3KBP1, LRRC32, CUBN, THSD7B, SLC51A, LRTM2, SH3RF2, AIF1L, XIRP2, EPHB1, ZIC5, P2RX4, MTCL3, VRTN, NOSTRIN, CLSTN2, M1AP, GRID2IP, NFASC, TKTL2, TAGLN, ENTPD2, KIF17, KRT23, NRK, OPRL1, SEMA3C, SLC16A10, CRP, IRS4, MR1, TTC9B, FCGR2B, ADRA2C, GATA2, HTR1B, RBP4, ALAS2, DEFB130A, LARP6, HHIP, TEKT4, STMN4, GRIK4, SLC28A1, UPK1B, GPR17, RBM24, SYNPO2L, ENTPD1, OTOF, CCDC27, GABRA1, GALNT6, GJA5, CLDN5, VOPP1, TTLL7, ARMC3, STK33, GUCY1A1, HOXC12, GADD45G, RBM44, GSN, FAM3B, TAC1, HS3ST5, TPH2, ANKRD37, KCTD1, CPS1, NAV2, SLITRK4, CDHR3, TMEM213, FAM181B, ALKAL1, CXXC4, TNRC18, CASQ1, ADIPOQ, ADGRL3, GSX1, RASSF6, CHGB, FGF10, KLF17, NOS2, SLC45A1, SCGB1C1, GDF10, DPYD, CADPS, ANXA1, BMPR1B, R3HDML, TCAF1, KLHL30, TGDS, LEMD1, TCEAL6, KRT17, ADD2, SEL1L3, SCARA3, GLP1R, CDH18, MEIS2, TSHZ1, ABCC8, ADCY2, SH3GL3, SUSD3, HTR4, CD74, TBX20, H2BW2, ADAMTSL3, SARDH, ELFN2, KRT75, DRD2, ASAH2, PLAGL1, POLR2A, MYO3A, CHST7, HORMAD2, PM20D2, IL7, SYCE1, TMEM150C, SPINK2, PYY, HDAC9, ZCCHC12, PCDH9, DGAT2, KLF14, TSPAN2, VIPR1, OTUD7A, GADL1, ACKR1, OLFML1, KCNA1, PLSCR4, TIMP3, COL1A2, KCNG4, ADAMTS19, NECTIN1, KHDRBS2, CRNN, OSBP2, HNF1B, MFSD6L, CD109, SSTR2, ATP13A4, CNTFR, KLHL4, GABRQ, FAM181A, ASZ1, PTCHD4, SP8, FADS3, CELF2, SYCP2, IER3, F2RL3, RSPO3, ANGPT4, PIWIL4, TFEC, HERC3, ITPR2, DLG2, GALNT18, SLC7A8, SH3BGRL, INSRR, APP, PAX6, ZFPM2, PARM1, JDP2, FBLN2, ASCL1, AHR, GUCY2C, DMRT2, CLEC4F, ADGRB3, LDLRAD4, MRC1, LMO1, MFSD2A, CD96, FAM24A, USP18, PIK3CG, CALCR, CD36, LHPP, LIPG, FGG, EPX, GAL, ITIH5, LANCL3, CYYR1, TLX2, TMPRSS2, KCNMA1, CPZ, CYBB, CRISPLD2, IFT25, AADACL2, MAP1A, CELA2A, SNTG2, KCNJ11, CLDN11, PNLIPRP2, TDRD7, PLAU, SYTL4, NPY5R, OTUD6A, UST, IRX2, IGFBP6, MYOCD, HEPACAM2, KLB, DEFB119, GNA14, METRNL, PDCD1, FIGNL2, MDGA1, SMC1B, GBP3, CHST9, HTR5A, GFRA1, DOK7, OXGR1, SLC13A3, KDM4D, CPQ, THSD7A, FN3K, SYT16, CD164L2, ASGR2, WNT10A, PEX5L, SEMA6A, CLDN23, DOK6, CYSLTR2, EFHC2, MMD2, LIPC, PCDHB1, TG, PDZD2, RHAG, SLC16A7, BGN, MYO3B, RAD51AP2, CRTAM, CACNA1I, GALNT12, NXF2, MPP3, LGI2, CDK15, RIMS4, EEF1A2, SPZ1, CCR8, LRFN5, TRIM75, CACNA1S, SACK1F, L1CAM, MSC, GLI2, AURKC, CABP2, NAP1L5, CCND2, NRG1, ZAN, OAS2, RGS7, SNCAIP, IL1RAP, KCTD8, SCN1A, PTPRD, COL5A2, TNS1, ZBTB7C, P2RY2, MMEL1, TREML4, GPRIN2, GNAO1, UBE2QL1, ASTN1, HMGN3, BNIP3, MYH3, SLC38A3, RPRML, TLR5, PLA2G2E, PRRG1, LTB4R, NLRP10, HRH1, PPP1R3G, CCDC158, PTGR3, FETUB, FAM110C, H1-0, SYNDIG1L, CLDN6, MN1, PNPLA5, PSAPL1, HPN, MBL2, KDM5D, PADI3, CTHRC1, MGST2, PCDH20, EMILIN2, ABO, NKX3-1, MYL3, ATOH7, SLFN12, HEPH, TES, C1S, ARHGEF37, ETS1, DUSP8, ZIM3, UNC5D, HAND1, SALL3, LSP1, TRIM21, SYN2, CD34, USH1C, SLC4A1, NXT2, CCL1, CNTNAP4, SERPINI1, CORO2A, SPMAP2, BAAT, S1PR3, MFHAS1, THSD4, PLAT, MAGEL2, LBH, FAM13A, ACTA1, UNC5A, VNN1, KRT18, ASB5, SFRP2, SNX31, LY6K, TPH1, RTL5, STK39, UNC93A, CDA, CRISPLD1, ARHGAP24, RALYL, CCN4, CLDN1, SLC17A7, JAKMIP2, MAGOHB, KCNA4, OTOP2, PSMB9, PHACTR3, SPO11, MMP16, TKTL1, SLC35F3, TIE1, ASB4, PDGFB, CGAS, SPATA20, SLC6A13, PNMA5, ZNF423, KEL, MX2, POPDC3, DDO, SPEN, ALDH1A1, TGM1, TMEM176B, ST8SIA5, LRRC18, SPN, SLC1A6, ALOX5, B3GNT3, FAM20A, ANKK1, EXOC3L1, CCNA1, CTNNA2, FCRLB, APBA2, SULT2A1, SIT1, LEAP2, PDGFRA, IL10RA, SULT1B1, HOXB1, SFI1, SULT2B1, ALOX12B, FAM170B, GPX6, PRKCQ, WNT8B, ADM, VPREB1, ARSB, RTN4R, CHRNA9, AHNAK, NRSN1, SQOR, KLHL6, ACTG2, HTR2B, CABS1, EFEMP1, SKOR1, SLC12A3, PCP4, TAT, DYNLT4, ACCSL, SCN11A, GC, MSLN, RASGRP1, OBSL1, TAP2, STX11, TMEM74, DDIT4, TUBA8, CXCL5, DKK3, PCDH18, FOLH1, KRT79, FABP5, GNG11, RNF182, IFIH1, SIRT6, PRSS23, MAL2, GLOD5, TRIM29, LMNA, COL24A1, RSPO2, AARD, ALPG, DNAAF11, FSCB, IGSF1, KRT71, CAV1, FGF5, AADAT, RAPGEF3, CCNB3, SHANK2, ACSS3, UTY, MAML3, HAL, NNAT, TDRD5, VSNL1, PJVK, KRT7, TENT5A, PDLIM4, MMP20, LYNX1, LRRC63, LY6G5C, NEFM, IGSF11, PCDHA3, COL22A1, TMEM225, LRRC3B, SNPH, GOT1L1, LRRTM2, PPP1R3C, SYTL2, PLAC8, PSMB8, AASS, LIMS2, NRIP3, CYP4X1, GRM5, GAST, LYPD6, MIOX, CAV2, CNTNAP2, PIEZO2, GCH1, DUOXA2, SLC5A1, RGS2, NAV3, KIRREL1, SPDEF, KRT74, NUDT10, LUZP4, NOL4, MAP3K15, CHRNA4, FXYD5, FSTL5, HMGCS2, HPGD, ACAN, HOPX, CXCL14, MPPED1, PAQR5, GPR171, COL6A1, PNMA3, MAT1A, ASPHD2, MGST1, HABP2, ARHGAP25, TCF7L2, ESX1, GSTM5, LMCD1, PNCK, TNS3, PLA2G2F, ANTXR2, PRODH2, DLX2, FAIM2, TMEM215, STPG2, CHRM3, NEDD9, HCN1, MSRB3, KRT80, SLC6A4, CHST11, MEIOB, GNAZ, COL26A1, IL1R2, PIP, PGAP4, INO80D, MOXD1, KDM6B, MUC2, GNMT, ABCG5, PVALB, NELL2, VAT1L, NCKAP5, RFPL4B, ALPK1, MC4R, FILIP1, AXL, DRC11, ARHGAP36, ABCA1, CDKN2B, TEX101, CORO2B, CCDC28A, HTR3A, EPHA1, UPB1, FAM171B, NFIB, CHST1, ADAMTS3, MID2, HOXC4, TNNT3, KCNQ3, ENPP1, VWDE, SORD, COL4A5, RNASE12, SBSN, PAMR1, SP5, BCAM, OTX2, PRICKLE2, STMN2, PAX2, SLC6A19, GBP1, HOXB13, ITGB8, INSYN2B, COL9A1, KCNJ3, INHA, A2M, PROM1, SLC2A6, IQUB, DBX2, PRMT8, WNT3A, MCOLN2, FAM151A, KBTBD11, RFLNB, TLR2, PPEF2, LAMB3, H2AC1, RELN, LCAT, COL23A1, RBM26, UNC79, MLF1, UGT3A2, CLCNKB, MYT1L, SLC5A7, MCOLN3, UNC13C, DMRTC1B, ACTC1, BRAT1, CPNE7, CACNA2D3, TNF, CIB2, NKX1-2, MEST, COL6A2
Column: Table_11.xlsx-Sheet1-Unnamed_3
Caption: H3K27cr were enriched in three gene sets regulated by SIRT6 ( Figure 5A and **Supplementary Table S11**)  Click here for additional data file

Paper: PMC9353715 (part 1 of 7)
